Paper: PMC11344148
Source: Rummagene, which extracts columns of genes from supplementary tables. Genes are given as human symbols even where the study used another organism, and not in the table's order.

Column: 41598_2024_70502_MOESM2_ESM.docx-0-Code
Genes (5): C2, C3, C4A, C5, C6
